Paper: PMC6122485
Gene lists read by software from the paper's tables and supplementary files (Rummagene). Names were converted to human gene symbols, whatever the organism studied; row order is not kept.

Column: 12864_2018_5006_MOESM8_ESM.xlsx-Luminal_A-Unnamed_5
Caption: list of prognostic ceRNAs ranked based on the f-score is provided in Additional file **8**  List of Prognostic Sponge Interactions, its corresponding pvalues and number of patients in groups are provided. (XLSX 2108 kb)
Genes (127): ADAMDEC1 AKNA APOBEC3H APOL1 APOL6 ARMH4 B2M BANK1 BCL2A1 C16orf54 C1QA C1QB CARMIL2 CCL22 CCL5 CCR1 CCRL2 CD163 CD1C CD1D CD3E CD52 CD74 CD8B CH25H CLEC10A CLEC4E CLEC7A COL14A1 CTSS CXCL10 CXCL11 CXCL13 CXCL9 CXCR3 CXCR5 DSC3 EPSTI1 ETS1 F2RL1 FAT2 FCN1 FCRLA FERMT3 FOXP3 GBP1 GBP5 GNGT2 GPR171 GPR183 GPR84 HLA-DQB1 HLA-DRB1 HLA-F HOXA7 ICAM3 IDO1 IFNAR2 IL12RB1 IL15 IL18 IL2RA IL32 IL4I1 IL7R IRF1 JAK3 KLRC1 KLRK1 LAG3 LAMP3 LAP3 LAPTM5 LILRB1 LIMD2 LST1 LY86 LYZ MAL MLKL MRC1 NCF2 NCF4 NCR3 NFATC2 NKG7 NPL P2RY14 P2RY8 PDE3B PIK3AP1 PKIA PLEKHO1 POU2F2 PSMB9 PTPRCAP PTX3 RGS18 RUFY4 SAMHD1 SASH3 SEL1L3 SH2B3 SIT1 SLA SLAMF8 SOCS1 SPI1 SPOCK2 STAT4 STK10 TASL TFEC TGFBR2 TIMD4 TIPE2 TLL1 TLR4 TMEM150B TNFSF8 TOX2 TP63 TPST1 TRAF1 TRPV2 WDFY4 XCL1

Column: 12864_2018_5006_MOESM8_ESM.xlsx-Lumina_B-Unnamed_5
Genes (30): ADGRG5 ARHGAP15 ARHGAP4 CCDC88B CD19 CD7 FASLG FUT7 GIMAP1 GMFG GPR18 GZMH HCST HLA-DPB1 HLA-DRB5 JAML KCNJ10 LAMP3 LTA LTB LYZ OMD PDE6G PLA1A SUCNR1 TCN2 TNFRSF13B TNFRSF8 TXK XCL1

Column: 12864_2018_5006_MOESM3_ESM.xlsx-Sayfa1-Unnamed_0
Caption: a single subtype (Table S4 in Additional file 1). For example, the lncRNA C17orf44 (LINC00**3**)  List of mRNAs participating in sponge interactions and their distribution over subtypes. (XLSX 70 kb)
Genes (1436): A2M ABCA6 ABCA8 ABCA9 ABCB1 ABI3 ABI3BP ACAP1 ACE ACHE ACKR1 ACP5 ACSL4 ACSL5 ACSM5 ACTA2 ACVRL1 ACY3 ADA2 ADAM12 ADAM19 ADAM28 ADAM33 ADAM8 ADAMDEC1 ADAMTS1 ADAMTS2 ADAP2 ADCY4 ADCY7 ADD2 ADGRA2 ADGRD1 ADGRE1 ADGRE2 ADGRG5 ADORA2A ADPRH ADRA2A ADRB2 ADTRP AEBP1 AGAP2 AGO2 AGPAT4 AIF1 AIM2 AKAP12 AKAP19 AKAP5 AKNA AKR1B1 ALDH1A1 ALDH1A2 ALDH1A3 ALDH3B1 ALOX5 ALOX5AP ALPL AMPD3 ANGPTL2 ANKRD22 ANKRD29 ANKRD44 ANXA2R AOAH AOC3 APBB1IP APLNR APOBEC3A APOBEC3C APOBEC3D APOBEC3F APOBEC3G APOBEC3H APOBR APOC1 APOC2 APOE APOL1 APOL2 APOL3 APOL4 APOL6 AQP1 ARAP2 ARHGAP15 ARHGAP24 ARHGAP25 ARHGAP26 ARHGAP30 ARHGAP39 ARHGAP4 ARHGAP45 ARHGAP9 ARHGEF15 ARHGEF3 ARL11 ARL4C ARMH4 ARSI ARSL ASB2 ASGR2 ASPHD2 ASPN ATG16L2 ATOH8 ATP1A2 ATP8A1 ATP8B4 AVPR2 AXL B2M B3GAT1 BACH2 BANK1 BATF BATF2 BATF3 BCL11A BCL11B BCL2A1 BCL2L14 BEND6 BGN BHLHE22 BIN2 BIRC3 BLNK BMP1 BMP6 BMX BOC BST2 BTK BTLA BTN3A1 BTN3A2 BTN3A3 BTNL9 C16orf54 C19orf38 C1QA C1QB C1QC C1R C1S C1orf162 C1orf54 C2 C3 C3AR1 C4A C7 CA11 CACNA2D4 CADM3 CALD1 CALHM5 CALHM6 CAMK4 CARD11 CARD16 CARD6 CARD9 CARMIL2 CASP1 CASP10 CASP4 CASP5 CAV1 CAVIN2 CAVIN3 CCDC170 CCDC69 CCDC80 CCDC88A CCDC88B CCL11 CCL13 CCL14 CCL17 CCL18 CCL19 CCL2 CCL21 CCL22 CCL23 CCL3 CCL4 CCL4L2 CCL5 CCL8 CCM2L CCN2 CCN4 CCN5 CCND2 CCR1 CCR2 CCR4 CCR5 CCR6 CCR7 CCR8 CCRL2 CD14 CD163 CD180 CD19 CD1C CD1D CD1E CD2 CD200R1 CD209 CD22 CD226 CD244 CD247 CD248 CD27 CD274 CD28 CD300A CD300C CD300E CD300LB CD300LF CD33 CD37 CD38 CD3D CD3E CD3G CD4 CD40 CD40LG CD48 CD5 CD52 CD53 CD6 CD68 CD69 CD7 CD72 CD74 CD79A CD79B CD80 CD83 CD84 CD86 CD8A CD8B CD96 CDC42EP5 CDH11 CDO1 CDX1 CEACAM21 CELF2 CERCAM CERKL CFB CFH CFHR1 CFLAR CFP CH25H CHIT1 CHRDL1 CHRNA6 CHST11 CHST2 CHSY3 CIITA CILP CILP2 CLEC10A CLEC11A CLEC12A CLEC14A CLEC1A CLEC2B CLEC4A CLEC4E CLEC7A CLEC9A CLIC2 CLIC5 CMA1 CMKLR1 CMKLR2 CMPK2 CMTM3 CMTM7 CNTN1 CNTNAP3 COL10A1 COL11A1 COL12A1 COL14A1 COL16A1 COL17A1 COL1A1 COL1A2 COL3A1 COL4A4 COL5A2 COL6A1 COL6A2 COL6A3 COL6A6 COL8A1 CORIN CORO1A CORO2B COTL1 COXFA4L3 CPED1 CPM CPNE5 CPVL CPXM1 CPZ CR1 CREB3L1 CREBL2 CRISPLD2 CRTAM CRYAB CSDC2 CSF1 CSF1R CSF2RA CSF2RB CST7 CTHRC1 CTLA4 CTSC CTSG CTSK CTSO CTSS CTSW CTSZ CXCL10 CXCL11 CXCL13 CXCL9 CXCR3 CXCR5 CXCR6 CYBB CYLD CYP11A1 CYRIA CYS1 CYSLTR1 CYSLTR2 CYTH4 CYTIP CYTL1 CYYR1 DAB2 DACT1 DAPK1 DAPP1 DCLK1 DCN DCSTAMP DDO DDX11 DDX60 DDX60L DEF6 DENND1C DENND2B DENND2D DENND3 DEPDC7 DEPP1 DERL3 DEUP1 DHRS9 DHX58 DIPK1A DIPK2B DNASE1L3 DOCK10 DOCK11 DOCK2 DOCK8 DOK1 DOK2 DOK3 DPEP1 DPEP2 DPP4 DPT DPYD DRAM1 DSC3 DTX3L DUSP2 DUSP5 EAF2 EBF1 EBF3 EBI3 ECEL1 ECRG4 EDNRB EFEMP2 EFHD2 EHBP1L1 EHD2 EIF4E3 ELF4 ELMO1 ELN EMB EMCN EMG1 EMILIN1 EMILIN2 EMX2 ENG ENPP2 EOMES EPHB2 EPSTI1 ERAP1 ERAP2 ERG ERICH3 ETS1 ETV7 EVI2A EVI2B F13A1 F2RL1 F2RL2 F5 FAM107A FAM110D FAM135A FAM177B FAM180A FAM20A FAM78A FAM89A FAP FAS FASLG FAT2 FAT4 FBLN2 FBLN5 FCER1A FCER1G FCER2 FCGR1A FCGR2A FCGR2B FCGR2C FCGR3A FCGR3B FCHSD2 FCMR FCN1 FCRL2 FCRL3 FCRL5 FCRL6 FCRLA FDCSP FERMT3 FEZ1 FFAR4 FGD2 FGD3 FGF1 FGF10 FGF14 FGFBP2 FGL2 FGR FIBIN FLI1 FLNC FLRT2 FLT3 FLT3LG FLVCR2 FMNL1 FMNL2 FMNL3 FMO2 FN1 FNBP1 FNDC4 FOLR2 FOXF2 FOXO1 FOXP3 FPR1 FPR2 FPR3 FREM1 FRMD3 FRZB FSD1 FSTL1 FTL FUCA1 FUT4 FUT7 FXYD1 FYB1 GAB3 GABBR1 GALM GALNT10 GALNT15 GAPT GAS1 GAS6 GBP1 GBP2 GBP4 GBP5 GCH1 GCNT4 GCSAM GFI1 GFPT2 GGTA1 GIMAP1 GIMAP2 GIMAP4 GIMAP5 GIMAP6 GIMAP7 GIMAP8 GIPR GJB2 GLI2 GLIPR2 GLIS3 GLT8D2 GM2A GMFG GMIP GNG2 GNGT2 GNLY GP1BA GPR132 GPR141 GPR171 GPR174 GPR18 GPR183 GPR34 GPR55 GPR65 GPR84 GPRIN3 GPSM3 GPX8 GRAMD1B GRAP GRAP2 GREM2 GRK3 GRK5 GTSF1 GYPC GZMA GZMB GZMH GZMK GZMM HAND2 HAPLN3 HAVCR2 HCK HCLS1 HCST HEPH HERC5 HERC6 HERPUD1 HFE HHEX HHIPL1 HK3 HLA-A HLA-B HLA-C HLA-DMA HLA-DMB HLA-DOA HLA-DOB HLA-DPA1 HLA-DPB1 HLA-DQA1 HLA-DQA2 HLA-DQB1 HLA-DQB2 HLA-DRA HLA-DRB1 HLA-DRB5 HLA-E HLA-F HLA-G HOXA2 HOXA3 HOXA7 HOXA9 HOXC10 HOXC11 HOXC13 HOXC4 HOXC5 HOXC6 HOXC8 HRH1 HSD11B1 HSD17B11 HSH2D HSPB2 HSPB6 HSPB7 HTR2B HTRA1 HVCN1 ICAM1 ICAM2 ICAM3 ICOS ID3 ID4 IDO1 IFFO1 IFI16 IFI27 IFI30 IFI35 IFI44 IFI44L IFIH1 IFIT1 IFIT2 IFIT3 IFIT5 IFNAR2 IGDCC4 IGF1 IGF2BP3 IGFLR1 IGLL1 IGSF10 IGSF6 IKBKE IKZF1 IKZF3 IL10RA IL12RB1 IL12RB2 IL15 IL15RA IL16 IL18 IL18BP IL18R1 IL18RAP IL1R1 IL1R2 IL21R IL22RA2 IL24 IL27RA IL2RA IL2RB IL2RG IL32 IL33 IL34 IL3RA IL4I1 IL6R IL7 IL7R IL9R INMT INPP5D INTS6L IPCEF1 IRAG1 IRAG2 IRF1 IRF4 IRF5 IRF8 IRF9 IRX1 ISG15 ISG20 ISM1 ITGA11 ITGA4 ITGA7 ITGAE ITGAL ITGAM ITGAX ITGB2 ITGB7 ITGBL1 ITIH5 ITK ITM2A ITPRIPL1 JAK2 JAK3 JAKMIP1 JAM2 JAM3 JAML JCHAIN JSRP1 KANK3 KANK4 KAT2B KBTBD8 KCNA3 KCNAB2 KCNJ10 KCNK13 KCNN3 KCTD12 KEL KERA KIF19 KIF21B KIF26B KIT KLF9 KLHDC7B KLHL29 KLHL6 KLK4 KLRB1 KLRC1 KLRC2 KLRC3 KLRF1 KLRG1 KLRK1 KRT14 L3MBTL4 LACC1 LACTB LAG3 LAIR1 LAIR2 LAMA1 LAMA2 LAMB1 LAMP3 LAMP5 LAP3 LAPTM5 LAT LAT2 LAX1 LAYN LCK LCP1 LCP2 LDLRAP1 LGALS2 LGALS9 LGALS9B LGALS9C LGI2 LGI4 LGMN LHFPL6 LIFR LILRA2 LILRA4 LILRA5 LILRA6 LILRB1 LILRB2 LILRB4 LILRB5 LIMD2 LIME1 LIPA LIPG LMO2 LMOD1 LOXL2 LOXL4 LPAR5 LPAR6 LPXN LRCH2 LRP4 LRRC17 LRRC25 LRRC32 LRRC8C LRRK1 LRRK2 LSP1 LST1 LTA LTB LUM LY75 LY86 LY9 LY96 LYL1 LYN LYSMD2 LYZ MAB21L1 MAGOHB MAL MALL MAP3K14 MAP4K1 MARCHF1 MARCO MATK MBP MCOLN2 MCTP1 MEF2C MEI1 MEOX1 MET MFAP4 MFAP5 MFNG MGAT3 MICAL1 MILR1 MLKL MME MMP14 MMP2 MMP23B MMRN1 MMRN2 MNDA MOB3B MPEG1 MPP1 MRC1 MRC2 MRGPRF MS4A1 MS4A14 MS4A4A MS4A6A MS4A7 MSRB3 MVP MX1 MX2 MXRA5 MXRA8 MYO1F MYO1G MYO7A MYO7B N4BP2L1 NABP1 NAIP NCAPD2 NCEH1 NCF1 NCF2 NCF4 NCKAP1L NCR3 NDN NDNF NDUFA9 NECAB1 NEGR1 NEMP2 NEXN NFAM1 NFATC2 NFKB1 NFKB2 NFKBID NFKBIE NID1 NID2 NINJ2 NKG7 NKX3-2 NLGN4X NLRC3 NLRC5 NLRP1 NLRP3 NMI NNMT NOX4 NPC2 NPL NR1H3 NR3C1 NRROS NRXN2 NSG1 NTM NUAK1 NUAK2 NUDT18 OAS1 OAS2 OAS3 OASL OGN OLFML1 OLFML2B OLFML3 OLR1 OMD OSCAR OXCT1 P2RX1 P2RX7 P2RY10 P2RY12 P2RY13 P2RY14 P2RY6 P2RY8 P3H2 P4HA3 PAG1 PALM2AKAP2 PALMD PAPLN PAQR8 PARM1 PARP12 PARP14 PARP15 PARP8 PARP9 PARVG PATL2 PBX4 PCDH18 PCDHB15 PCED1B PCGF5 PCOLCE PCSK1 PCSK5 PDCD1 PDCD1LG2 PDE2A PDE3B PDE6G PDGFRA PDGFRB PDGFRL PDLIM7 PDPN PEAR1 PECAM1 PELI2 PGR PHF11 PHGDH PI16 PIK3AP1 PIK3CD PIK3CG PIK3IP1 PIK3R1 PIK3R5 PILRA PIM1 PIM2 PIP4K2A PKIA PLA1A PLA2G2D PLA2G7 PLAAT4 PLAC8 PLCB2 PLCG2 PLCL2 PLCXD2 PLD4 PLEK PLEKHA2 PLEKHO1 PLEKHO2 PLIN1 PLPP4 PLPP7 PLPPR4 PLTP PLXNC1 PML PNMA3 PNOC PODN PODNL1 POLD4 POMC POSTN POTEM POU2AF1 POU2F2 PPARG PPM1K PPP1R16B PPP1R18 PPP2R2B PRAM1 PRDM1 PRDM6 PREX1 PRF1 PRICKLE1 PRKCB PRKCH PRKCQ PROCR PRRX1 PRRX2 PRSS12 PRSS23 PSMB10 PSMB8 PSMB9 PSME1 PSME2 PSTPIP1 PTAFR PTGDS PTGER2 PTGER4 PTGIR PTGIS PTK2B PTPN22 PTPN6 PTPN7 PTPRB PTPRC PTPRCAP PTPRE PTPRO PTX3 PVRIG PYHIN1 PZP QKI RAB27A RAB33A RAB37 RAB39B RAB3C RAB42 RAB8B RAC2 RAMP2 RAMP3 RARRES1 RARRES2 RASA4 RASAL3 RASGEF1B RASGRF2 RASGRP1 RASGRP2 RASGRP3 RASL12 RASSF2 RASSF4 RASSF5 RBM43 RBMS3 RBP4 RBP5 RCN3 RCSD1 REC8 RELB RERGL RESF1 RFTN1 RGMA RGS1 RGS13 RGS18 RHOF RHOH RHOJ RIGI RIPK3 RIPOR2 RNASE6 RNF213 ROPN1 RSAD2 RSPO1 RSPO3 RTN1 RTP4 RUFY4 RUNX2 RUNX3 S100B S1PR1 S1PR4 SAA1 SALL1 SAMD3 SAMD9 SAMD9L SAMHD1 SAMSN1 SASH3 SCARA5 SCIMP SCML4 SEL1L3 SELE SELL SELP SELPLG SEMA3G SEMA4D SEPTIN1 SEPTIN6 SERPINA1 SERPINB1 SERPINB9 SERPINF1 SERPING1 SERPINH1 SFRP1 SFRP2 SFRP4 SGIP1 SGK1 SGPP1 SH2B3 SH2D1A SH2D2A SH2D3C SH3KBP1 SH3TC1 SHE SHFL SHOX2 SIDT1 SIGLEC1 SIGLEC10 SIGLEC14 SIGLEC5 SIGLEC6 SIGLEC7 SIGLEC9 SIRPA SIRPB1 SIRPB2 SIRPG SIT1 SLA SLA2 SLAIN1 SLAMF1 SLAMF6 SLAMF7 SLAMF8 SLC14A1 SLC15A3 SLC16A7 SLC1A3 SLC24A2 SLC27A6 SLC2A5 SLC31A2 SLC38A5 SLC6A12 SLC7A7 SLC8A1 SLC9A9 SLCO2B1 SLCO3A1 SLCO5A1 SMAP2 SMOC2 SMPD3 SNAI2 SNAI3 SNCAIP SNX10 SNX20 SOCS1 SOD2 SOX10 SOX17 SOX7 SP100 SP110 SP140 SP140L SPARC SPARCL1 SPHK1 SPI1 SPIB SPN SPOCK2 SPON1 SPON2 SPSB1 SRGN SRPX SSC5D ST3GAL5 ST6GALNAC4 ST8SIA4 STAB1 STAC3 STAG3 STAMBPL1 STAP1 STARD5 STAT1 STAT2 STAT4 STAT5A STING1 STK10 STK17A STK17B STON1 STX11 SUCNR1 SUGCT SULF1 SULT1C2 SUSD3 SVEP1 SYDE1 SYN2 SYNDIG1 SYNE1 TAC1 TAGAP TAGLN TAL1 TAMALIN TAP1 TAP2 TAPBP TARP TASL TBC1D10C TBX18 TBX21 TBX5 TBXAS1 TCEAL7 TCF7 TCIRG1 TCN2 TDRD7 TEK TENT5C TESPA1 TF TFEC TGFB1I1 TGFBR2 TGFBR3 TGM2 THBS2 THBS4 THEMIS THEMIS2 THSD7B THY1 TIFAB TIGIT TIMD4 TIMP2 TIPE2 TLDC2 TLE4 TLL1 TLR1 TLR10 TLR2 TLR4 TLR6 TLR7 TLR8 TMC8 TMEM100 TMEM106A TMEM119 TMEM132C TMEM140 TMEM150B TMEM156 TMEM158 TMEM163 TMEM176A TMEM176B TMEM200A TMEM229B TMEM237 TMEM255A TMEM273 TMEM37 TMEM71 TMEM86A TNF TNFAIP3 TNFAIP8 TNFRSF13B TNFRSF13C TNFRSF14 TNFRSF17 TNFRSF1B TNFRSF6B TNFRSF8 TNFRSF9 TNFSF12 TNFSF13 TNFSF13B TNFSF4 TNFSF8 TNIP3 TNN TNNT3 TNXB TOX TOX2 TP63 TPK1 TPM2 TPST1 TRABD2A TRAF1 TRAF3IP3 TRANK1 TRAT1 TRIM21 TRIM22 TRIM29 TRIM34 TRIM69 TRPV2 TSHR TSPAN2 TSPAN32 TSPAN7 TTC7A TWIST2 TXK TYROBP UBA7 UBASH3A UBASH3B UBD UBE2L6 UGCG UGT8 USP18 USP5 VAMP5 VAV1 VCAM1 VCAN VCL VIM VIT VNN1 VNN2 VOPP1 VPS13C VSIG4 VSIR VSNL1 VSTM4 WARS1 WAS WDFY4 WDR86 WIPF1 WNT10A WNT2 XAF1 XCL1 XCL2 XIRP1 XPNPEP2 ZAP70 ZBED2 ZBP1 ZC3H12D ZEB2 ZMYND15 ZNF101 ZNF267 ZNF683 ZNF80 ZNFX1

Column: 12864_2018_5006_MOESM2_ESM.xlsx-sponge_02-Unnamed_1
Caption: ceRNA hypothesis states that transcripts with shared miRNA binding sites compete for post-transcriptional control [1**2**]  List of Subtype Specific lncRNA mediated Sponge Interactions. Partial correlation and KCI values are provided in this list. Moreover, target interaction for lncRNA:miRNA and mRNA:miRNA are given with their supported databases. (XLSX 2705 kb)
Genes (1438): A2M ABCA6 ABCA8 ABCA9 ABCB1 ABI3 ABI3BP ACAP1 ACE ACHE ACKR1 ACP5 ACSL4 ACSL5 ACSM5 ACTA2 ACVRL1 ACY3 ADA2 ADAM12 ADAM19 ADAM28 ADAM33 ADAM8 ADAMDEC1 ADAMTS1 ADAMTS2 ADAP2 ADCY4 ADCY7 ADD2 ADGRA2 ADGRD1 ADGRE1 ADGRE2 ADGRG5 ADORA2A ADPRH ADRA2A ADRB2 ADTRP AEBP1 AGAP2 AGO2 AGPAT4 AIF1 AIM2 AKAP12 AKAP19 AKAP5 AKNA AKR1B1 ALDH1A1 ALDH1A2 ALDH1A3 ALDH3B1 ALOX5 ALOX5AP ALPL AMPD3 ANGPTL2 ANKRD22 ANKRD29 ANKRD44 ANXA2R AOAH AOC3 APBB1IP APLNR APOBEC3A APOBEC3C APOBEC3D APOBEC3F APOBEC3G APOBEC3H APOBR APOC1 APOC2 APOE APOL1 APOL2 APOL3 APOL4 APOL6 AQP1 ARAP2 ARHGAP15 ARHGAP24 ARHGAP25 ARHGAP26 ARHGAP30 ARHGAP39 ARHGAP4 ARHGAP45 ARHGAP9 ARHGEF15 ARHGEF3 ARL11 ARL4C ARMH4 ARSI ARSL ASB2 ASGR2 ASPHD2 ASPN ATG16L2 ATOH8 ATP1A2 ATP8A1 ATP8B4 AVPR2 AXL B2M B3GAT1 BACH2 BANK1 BATF BATF2 BATF3 BCL11A BCL11B BCL2A1 BCL2L14 BEND6 BGN BHLHE22 BIN2 BIRC3 BLNK BMP1 BMP6 BMX BOC BST2 BTK BTLA BTN3A1 BTN3A2 BTN3A3 BTNL9 C16orf54 C19orf38 C1QA C1QB C1QC C1R C1S C1orf162 C1orf54 C2 C3 C3AR1 C4A C7 CA11 CACNA2D4 CADM3 CALD1 CALHM5 CALHM6 CAMK4 CARD11 CARD16 CARD6 CARD9 CARMIL2 CASP1 CASP10 CASP4 CASP5 CAV1 CAVIN2 CAVIN3 CCDC170 CCDC69 CCDC80 CCDC88A CCDC88B CCL11 CCL13 CCL14 CCL17 CCL18 CCL19 CCL2 CCL21 CCL22 CCL23 CCL3 CCL4 CCL4L2 CCL5 CCL8 CCM2L CCN2 CCN4 CCN5 CCND2 CCR1 CCR2 CCR4 CCR5 CCR6 CCR7 CCR8 CCRL2 CD14 CD163 CD180 CD19 CD1C CD1D CD1E CD2 CD200R1 CD209 CD22 CD226 CD244 CD247 CD248 CD27 CD274 CD28 CD300A CD300C CD300E CD300LB CD300LF CD33 CD37 CD38 CD3D CD3E CD3G CD4 CD40 CD40LG CD48 CD5 CD52 CD53 CD6 CD68 CD69 CD7 CD72 CD74 CD79A CD79B CD80 CD83 CD84 CD86 CD8A CD8B CD96 CDC42EP5 CDH11 CDO1 CDX1 CEACAM21 CELF2 CERCAM CERKL CFB CFH CFHR1 CFLAR CFP CH25H CHIT1 CHRDL1 CHRNA6 CHST11 CHST2 CHSY3 CIITA CILP CILP2 CLEC10A CLEC11A CLEC12A CLEC14A CLEC1A CLEC2B CLEC4A CLEC4E CLEC7A CLEC9A CLIC2 CLIC5 CMA1 CMKLR1 CMKLR2 CMPK2 CMTM3 CMTM7 CNTN1 CNTNAP3 COL10A1 COL11A1 COL12A1 COL14A1 COL16A1 COL17A1 COL1A1 COL1A2 COL3A1 COL4A4 COL5A2 COL6A1 COL6A2 COL6A3 COL6A6 COL8A1 CORIN CORO1A CORO2B COTL1 COXFA4L3 CPED1 CPM CPNE5 CPVL CPXM1 CPZ CR1 CREB3L1 CREBL2 CRISPLD2 CRTAM CRYAB CSDC2 CSF1 CSF1R CSF2RA CSF2RB CST7 CTHRC1 CTLA4 CTSC CTSG CTSK CTSO CTSS CTSW CTSZ CXCL10 CXCL11 CXCL13 CXCL9 CXCR3 CXCR5 CXCR6 CYBB CYLD CYP11A1 CYRIA CYS1 CYSLTR1 CYSLTR2 CYTH4 CYTIP CYTL1 CYYR1 DAB2 DACT1 DAPK1 DAPP1 DCLK1 DCN DCSTAMP DDO DDX11 DDX60 DDX60L DEF6 DENND1C DENND2B DENND2D DENND3 DEPDC7 DEPP1 DERL3 DEUP1 DHRS9 DHX58 DIPK1A DIPK2B DNASE1L3 DOCK10 DOCK11 DOCK2 DOCK8 DOK1 DOK2 DOK3 DPEP1 DPEP2 DPP4 DPT DPYD DRAM1 DSC3 DTX3L DUSP2 DUSP5 EAF2 EBF1 EBF3 EBI3 ECEL1 ECRG4 EDNRB EFEMP2 EFHD2 EHBP1L1 EHD2 EIF4E3 ELF4 ELMO1 ELN EMB EMCN EMG1 EMILIN1 EMILIN2 EMX2 ENG ENPP2 EOMES EPHB2 EPSTI1 ERAP1 ERAP2 ERG ERICH3 ETS1 ETV7 EVI2A EVI2B F13A1 F2RL1 F2RL2 F5 FAM107A FAM110D FAM135A FAM177B FAM180A FAM20A FAM78A FAM89A FAP FAS FASLG FAT2 FAT4 FBLN2 FBLN5 FCER1A FCER1G FCER2 FCGR1A FCGR2A FCGR2B FCGR2C FCGR3A FCGR3B FCHSD2 FCMR FCN1 FCRL2 FCRL3 FCRL5 FCRL6 FCRLA FDCSP FERMT3 FEZ1 FFAR4 FGD2 FGD3 FGF1 FGF10 FGF14 FGFBP2 FGL2 FGR FIBIN FLI1 FLNC FLRT2 FLT3 FLT3LG FLVCR2 FMNL1 FMNL2 FMNL3 FMO2 FN1 FNBP1 FNDC4 FOLR2 FOXF2 FOXO1 FOXP3 FPR1 FPR2 FPR3 FREM1 FRMD3 FRZB FSD1 FSTL1 FTL FUCA1 FUT4 FUT7 FXYD1 FYB1 GAB3 GABBR1 GALM GALNT10 GALNT15 GAPT GAS1 GAS6 GBP1 GBP2 GBP4 GBP5 GCH1 GCNT4 GCSAM GFI1 GFPT2 GGTA1 GIMAP1 GIMAP2 GIMAP4 GIMAP5 GIMAP6 GIMAP7 GIMAP8 GIPR GJB2 GLI2 GLIPR2 GLIS3 GLT8D2 GM2A GMFG GMIP GNG2 GNGT2 GNLY GP1BA GPR132 GPR141 GPR171 GPR174 GPR18 GPR183 GPR34 GPR55 GPR65 GPR84 GPRIN3 GPSM3 GPX8 GRAMD1B GRAP GRAP2 GREM2 GRK3 GRK5 GTSF1 GYPC GZMA GZMB GZMH GZMK GZMM HAND2 HAPLN3 HAVCR2 HCK HCLS1 HCST HEPH HERC5 HERC6 HERPUD1 HFE HHEX HHIPL1 HK3 HLA-A HLA-B HLA-C HLA-DMA HLA-DMB HLA-DOA HLA-DOB HLA-DPA1 HLA-DPB1 HLA-DQA1 HLA-DQA2 HLA-DQB1 HLA-DQB2 HLA-DRA HLA-DRB1 HLA-DRB5 HLA-E HLA-F HLA-G HOXA2 HOXA3 HOXA7 HOXA9 HOXC10 HOXC11 HOXC13 HOXC4 HOXC5 HOXC6 HOXC8 HRH1 HSD11B1 HSD17B11 HSH2D HSPB2 HSPB6 HSPB7 HTR2B HTRA1 HVCN1 ICAM1 ICAM2 ICAM3 ICOS ID3 ID4 IDO1 IFFO1 IFI16 IFI27 IFI30 IFI35 IFI44 IFI44L IFIH1 IFIT1 IFIT2 IFIT3 IFIT5 IFNAR2 IGDCC4 IGF1 IGF2BP3 IGFLR1 IGLL1 IGSF10 IGSF6 IKBKE IKZF1 IKZF3 IL10RA IL12RB1 IL12RB2 IL15 IL15RA IL16 IL18 IL18BP IL18R1 IL18RAP IL1R1 IL1R2 IL21R IL22RA2 IL24 IL27RA IL2RA IL2RB IL2RG IL32 IL33 IL34 IL3RA IL4I1 IL6R IL7 IL7R IL9R INMT INPP5D INTS6L IPCEF1 IRAG1 IRAG2 IRF1 IRF4 IRF5 IRF8 IRF9 IRX1 ISG15 ISG20 ISM1 ITGA11 ITGA4 ITGA7 ITGAE ITGAL ITGAM ITGAX ITGB2 ITGB7 ITGBL1 ITIH5 ITK ITM2A ITPRIPL1 JAK2 JAK3 JAKMIP1 JAM2 JAM3 JAML JCHAIN JSRP1 KANK3 KANK4 KAT2B KBTBD8 KCNA3 KCNAB2 KCNJ10 KCNK13 KCNN3 KCTD12 KEL KERA KIF19 KIF21B KIF26B KIT KLF9 KLHDC7B KLHL29 KLHL6 KLK4 KLRB1 KLRC1 KLRC2 KLRC3 KLRF1 KLRG1 KLRK1 KRT14 L3MBTL4 LACC1 LACTB LAG3 LAIR1 LAIR2 LAMA1 LAMA2 LAMB1 LAMP3 LAMP5 LAP3 LAPTM5 LAT LAT2 LAX1 LAYN LCK LCP1 LCP2 LDLRAP1 LGALS2 LGALS9 LGALS9B LGALS9C LGI2 LGI4 LGMN LHFPL6 LIFR LILRA2 LILRA4 LILRA5 LILRA6 LILRB1 LILRB2 LILRB4 LILRB5 LIMD2 LIME1 LIPA LIPG LMO2 LMOD1 LOXL2 LOXL4 LPAR5 LPAR6 LPXN LRCH2 LRP4 LRRC17 LRRC25 LRRC32 LRRC8C LRRK1 LRRK2 LSP1 LST1 LTA LTB LUM LY75 LY86 LY9 LY96 LYL1 LYN LYSMD2 LYZ MAB21L1 MAGOHB MAL MALL MAP3K14 MAP4K1 MARCHF1 MARCO MATK MBP MCOLN2 MCTP1 MEF2C MEI1 MEOX1 MET MFAP4 MFAP5 MFNG MGAT3 MICAL1 MILR1 MLKL MME MMP14 MMP2 MMP23B MMRN1 MMRN2 MNDA MOB3B MPEG1 MPP1 MRC1 MRC2 MRGPRF MS4A1 MS4A14 MS4A4A MS4A6A MS4A7 MSRB3 MVP MX1 MX2 MXRA5 MXRA8 MYO1F MYO1G MYO7A MYO7B N4BP2L1 NABP1 NAIP NCAPD2 NCEH1 NCF1 NCF2 NCF4 NCKAP1L NCR3 NDN NDNF NDUFA9 NECAB1 NEGR1 NEMP2 NEXN NFAM1 NFATC2 NFKB1 NFKB2 NFKBID NFKBIE NID1 NID2 NINJ2 NKG7 NKX3-2 NLGN4X NLRC3 NLRC5 NLRP1 NLRP3 NMI NNMT NOX4 NPC2 NPL NR1H3 NR3C1 NRROS NRXN2 NSG1 NTM NUAK1 NUAK2 NUDT18 OAS1 OAS2 OAS3 OASL OGN OLFML1 OLFML2B OLFML3 OLR1 OMD OSCAR OXCT1 P2RX1 P2RX7 P2RY10 P2RY12 P2RY13 P2RY14 P2RY6 P2RY8 P3H2 P4HA3 PAG1 PALM2AKAP2 PALMD PAPLN PAQR8 PARM1 PARP12 PARP14 PARP15 PARP8 PARP9 PARVG PATL2 PBX4 PCDH18 PCDHB15 PCED1B PCGF5 PCOLCE PCSK1 PCSK5 PDCD1 PDCD1LG2 PDE2A PDE3B PDE6G PDGFRA PDGFRB PDGFRL PDLIM7 PDPN PEAR1 PECAM1 PELI2 PGM5 PGR PHF11 PHGDH PI16 PIF1 PIK3AP1 PIK3CD PIK3CG PIK3IP1 PIK3R1 PIK3R5 PILRA PIM1 PIM2 PIP4K2A PKIA PLA1A PLA2G2D PLA2G7 PLAAT4 PLAC8 PLCB2 PLCG2 PLCL2 PLCXD2 PLD4 PLEK PLEKHA2 PLEKHO1 PLEKHO2 PLIN1 PLPP4 PLPP7 PLPPR4 PLTP PLXNC1 PML PNMA3 PNOC PODN PODNL1 POLD4 POMC POSTN POTEM POU2AF1 POU2F2 PPARG PPM1K PPP1R16B PPP1R18 PPP2R2B PRAM1 PRDM1 PRDM6 PREX1 PRF1 PRICKLE1 PRKCB PRKCH PRKCQ PROCR PRRX1 PRRX2 PRSS12 PRSS23 PSMB10 PSMB8 PSMB9 PSME1 PSME2 PSTPIP1 PTAFR PTGDS PTGER2 PTGER4 PTGIR PTGIS PTK2B PTPN22 PTPN6 PTPN7 PTPRB PTPRC PTPRCAP PTPRE PTPRO PTX3 PVRIG PYHIN1 PZP QKI RAB27A RAB33A RAB37 RAB39B RAB3C RAB42 RAB8B RAC2 RAMP2 RAMP3 RARRES1 RARRES2 RASA4 RASAL3 RASGEF1B RASGRF2 RASGRP1 RASGRP2 RASGRP3 RASL12 RASSF2 RASSF4 RASSF5 RBM43 RBMS3 RBP4 RBP5 RCN3 RCSD1 REC8 RELB RERGL RESF1 RFTN1 RGMA RGS1 RGS13 RGS18 RHOF RHOH RHOJ RIGI RIPK3 RIPOR2 RNASE6 RNF213 ROPN1 RSAD2 RSPO1 RSPO3 RTN1 RTP4 RUFY4 RUNX2 RUNX3 S100B S1PR1 S1PR4 SAA1 SALL1 SAMD3 SAMD9 SAMD9L SAMHD1 SAMSN1 SASH3 SCARA5 SCIMP SCML4 SEL1L3 SELE SELL SELP SELPLG SEMA3G SEMA4D SEPTIN1 SEPTIN6 SERPINA1 SERPINB1 SERPINB9 SERPINF1 SERPING1 SERPINH1 SFRP1 SFRP2 SFRP4 SGIP1 SGK1 SGPP1 SH2B3 SH2D1A SH2D2A SH2D3C SH3KBP1 SH3TC1 SHE SHFL SHOX2 SIDT1 SIGLEC1 SIGLEC10 SIGLEC14 SIGLEC5 SIGLEC6 SIGLEC7 SIGLEC9 SIRPA SIRPB1 SIRPB2 SIRPG SIT1 SLA SLA2 SLAIN1 SLAMF1 SLAMF6 SLAMF7 SLAMF8 SLC14A1 SLC15A3 SLC16A7 SLC1A3 SLC24A2 SLC27A6 SLC2A5 SLC31A2 SLC38A5 SLC6A12 SLC7A7 SLC8A1 SLC9A9 SLCO2B1 SLCO3A1 SLCO5A1 SMAP2 SMOC2 SMPD3 SNAI2 SNAI3 SNCAIP SNX10 SNX20 SOCS1 SOD2 SOX10 SOX17 SOX7 SP100 SP110 SP140 SP140L SPARC SPARCL1 SPHK1 SPI1 SPIB SPN SPOCK2 SPON1 SPON2 SPSB1 SRGN SRPX SSC5D ST3GAL5 ST6GALNAC4 ST8SIA4 STAB1 STAC3 STAG3 STAMBPL1 STAP1 STARD5 STAT1 STAT2 STAT4 STAT5A STING1 STK10 STK17A STK17B STON1 STX11 SUCNR1 SUGCT SULF1 SULT1C2 SUSD3 SVEP1 SYDE1 SYN2 SYNDIG1 SYNE1 TAC1 TAGAP TAGLN TAL1 TAMALIN TAP1 TAP2 TAPBP TARP TASL TBC1D10C TBX18 TBX21 TBX5 TBXAS1 TCEAL7 TCF7 TCIRG1 TCN2 TDRD7 TEK TENT5C TESPA1 TF TFEC TGFB1I1 TGFBR2 TGFBR3 TGM2 THBS2 THBS4 THEMIS THEMIS2 THSD7B THY1 TIFAB TIGIT TIMD4 TIMP2 TIPE2 TLDC2 TLE4 TLL1 TLR1 TLR10 TLR2 TLR4 TLR6 TLR7 TLR8 TMC8 TMEM100 TMEM106A TMEM119 TMEM132C TMEM140 TMEM150B TMEM156 TMEM158 TMEM163 TMEM176A TMEM176B TMEM200A TMEM229B TMEM237 TMEM255A TMEM273 TMEM37 TMEM71 TMEM86A TNF TNFAIP3 TNFAIP8 TNFRSF13B TNFRSF13C TNFRSF14 TNFRSF17 TNFRSF1B TNFRSF6B TNFRSF8 TNFRSF9 TNFSF12 TNFSF13 TNFSF13B TNFSF4 TNFSF8 TNIP3 TNN TNNT3 TNXB TOX TOX2 TP63 TPK1 TPM2 TPST1 TRABD2A TRAF1 TRAF3IP3 TRANK1 TRAT1 TRIM21 TRIM22 TRIM29 TRIM34 TRIM69 TRPV2 TSHR TSPAN2 TSPAN32 TSPAN7 TTC7A TWIST2 TXK TYROBP UBA7 UBASH3A UBASH3B UBD UBE2L6 UGCG UGT8 USP18 USP5 VAMP5 VAV1 VCAM1 VCAN VCL VIM VIT VNN1 VNN2 VOPP1 VPS13C VSIG4 VSIR VSNL1 VSTM4 WARS1 WAS WDFY4 WDR86 WIPF1 WNT10A WNT2 XAF1 XCL1 XCL2 XIRP1 XPNPEP2 ZAP70 ZBED2 ZBP1 ZC3H12D ZEB2 ZMYND15 ZNF101 ZNF267 ZNF683 ZNF80 ZNFX1

Column: 12864_2018_5006_MOESM4_ESM.xlsx-Sayfa1-Unnamed_0
Caption: are also RNAs that take part in sponges exclusively in a single subtype (Table S**4**)  List of mRNAs participating in prognostic sponge interactions and their distribution over subtypes. (XLSX 18 kb)
Genes (279): ABCB1 ABI3BP ACAP1 ACSL5 ADAMDEC1 ADAP2 AGAP2 AIM2 ALDH1A1 APBB1IP APOBEC3C APOBEC3F APOBEC3H APOL1 ARHGAP30 ARHGAP4 ATP8A1 BANK1 BCL11B BCL2A1 BHLHE22 BTK BTN3A1 C16orf54 C1orf162 C2 C3AR1 CARD16 CARD6 CCDC69 CCDC80 CCL14 CCL18 CCL2 CCL4 CCL5 CCN4 CCR1 CCR2 CCR4 CCR7 CD1C CD1D CD200R1 CD209 CD226 CD244 CD247 CD28 CD300LF CD38 CD3D CD3E CD4 CD40 CD40LG CD5 CD53 CD69 CD72 CD83 CD96 CELF2 CHST2 CIITA CLEC10A CLEC4E CLIC5 COL4A4 CPXM1 CR1 CRTAM CSF1 CSF2RB CTLA4 CTSC CTSS CXCL11 CXCL13 CXCR6 CYBB CYTIP DERL3 DNASE1L3 DOCK2 DPEP2 DPP4 DRAM1 EBI3 EFHD2 EMCN EOMES EPSTI1 ERAP1 ETS1 EVI2A F13A1 FAM20A FASLG FCN1 FCRL6 FCRLA FGR FLI1 FLT3LG FOLR2 FPR3 FREM1 FUT7 FYB1 GAB3 GBP1 GBP4 GBP5 GFI1 GJB2 GNG2 GNGT2 GNLY GPR171 GPR174 GPR55 GPSM3 GRAP2 GZMA GZMB GZMK GZMM HCK HCST HK3 HLA-DOB HLA-DQB2 HLA-F HOXC4 ICAM1 ICAM3 ICOS IDO1 IFI35 IKBKE IL10RA IL15RA IL18RAP IL2RA IL4I1 IL7R IL9R IRAG2 ISM1 ITGAE ITK ITPRIPL1 KCTD12 LAIR2 LAMP3 LAMP5 LCK LILRB1 LILRB4 LSP1 LST1 LY9 LY96 MAL MCTP1 MEOX1 MLKL MNDA MRC1 MS4A1 MYO1F NCAPD2 NCF1 NCF4 NCKAP1L NFATC2 NKG7 NLRC5 NLRP1 NPL OGN P2RY6 P2RY8 PDCD1 PDCD1LG2 PDE6G PDGFRL PIK3CD PIK3R1 PIM2 PLA2G2D PLA2G7 PLCXD2 PLEK POU2AF1 PRKCB PRKCQ PSMB9 PSTPIP1 PTGER4 PTPN22 PVRIG PYHIN1 RAB33A RAB37 RAC2 RASGRP2 RASSF4 RCSD1 RGS18 RUNX3 S1PR4 SAMD3 SAMD9L SAMSN1 SEL1L3 SELE SELPLG SEMA4D SFRP4 SH2D1A SIGLEC5 SIRPG SIT1 SLA SLA2 SLAMF1 SLAMF6 SLAMF7 SLC15A3 SLCO5A1 SNAI3 SNX20 SOCS1 SPIB SPN SPOCK2 STAP1 STX11 TAGAP TAP1 TAP2 TBC1D10C TBX21 TCF7 TESPA1 TGFBR2 THEMIS TIFAB TIMD4 TLDC2 TLR8 TMEM156 TMEM163 TMEM200A TMEM273 TNFAIP3 TNFRSF1B TNFRSF8 TNIP3 TOX2 TRAT1 TRIM21 TRIM22 TSHR UBASH3A UBD USP5 VCAM1 VNN2 WAS WDFY4 XCL1 XCL2 ZAP70 ZBED2 ZBP1 ZNF683

Column: 12864_2018_5006_MOESM7_ESM.xlsx-Sayfa1-mRNA_Symbol
Caption: progression and low survival rates in breast, colon, and liver cancer patients [14, 16, 1**7**]  List of Spatially Proximal Sponge Interactions. Chromosome locations of the RNAs are given. Moreover, how many of the RNAs in the sponge(lncRNA, mRNA or/and miRNA) are spatially proximal are provided in this list. (XLSX 93 kb)
Genes (527): ABI3BP ACP5 ACSL5 ADA2 ADAM8 ADAMDEC1 ADGRG5 AGAP2 AKAP5 AKNA ALDH1A1 ANKRD22 AOC3 APOBEC3C APOBEC3D APOBEC3F APOBEC3G APOBEC3H APOE APOL1 APOL2 APOL3 APOL6 ARHGAP15 ARHGAP26 ARHGAP30 ARHGAP9 ASB2 ASGR2 ASPHD2 B2M BANK1 BATF BATF3 BCL11B BIN2 BIRC3 BMP1 BTK BTLA BTN3A3 C16orf54 C1QA C1QB C1QC C1R C1S C1orf54 C3 C3AR1 CALHM6 CAMK4 CARD11 CARD9 CASP4 CCDC69 CCDC88B CCL18 CCL19 CCL2 CCL23 CCL3 CCL4 CCL4L2 CCL5 CCL8 CCND2 CCR1 CCR2 CCR4 CCR6 CCR7 CCRL2 CD163 CD19 CD1C CD1E CD209 CD226 CD247 CD27 CD274 CD28 CD300A CD300C CD300E CD300LF CD38 CD3G CD4 CD40 CD52 CD6 CD68 CD69 CD7 CD74 CD79A CD83 CD84 CD8A CD96 CFHR1 CFLAR CFP CHIT1 CIITA CLEC12A CLEC4A CLEC4E CLEC7A CLEC9A CMKLR1 CMPK2 CMTM7 COL3A1 COL4A4 CORO2B CPM CR1 CRTAM CSF1 CSF1R CSF2RB CTLA4 CTSC CTSS CXCL10 CXCL11 CXCL13 CXCL9 CXCR3 CXCR5 CXCR6 CYBB CYTH4 CYTIP DAPP1 DDX60 DEF6 DERL3 DHX58 DOCK2 DOCK8 DOK2 DPEP2 DPYD DRAM1 DUSP5 EBF1 EMG1 EMILIN2 ENPP2 EOMES EPSTI1 ETV7 EVI2B F13A1 FAM135A FAM78A FAS FCGR1A FCGR2B FCGR3B FCHSD2 FCN1 FCRL3 FCRL5 FCRLA FERMT3 FGD2 FGR FLT3 FLT3LG FLVCR2 FMNL1 FNBP1 FOXP3 FPR2 FSD1 FTL FUT7 FXYD1 FYB1 GALM GBP1 GBP2 GBP4 GBP5 GCH1 GCSAM GFI1 GIMAP4 GIMAP5 GIPR GM2A GMIP GNGT2 GP1BA GPR141 GPR171 GPR174 GPR183 GPR55 GPR65 GPR84 GRAP2 GZMA GZMM HAVCR2 HERC6 HK3 HLA-A HLA-B HLA-C HLA-DMA HLA-DMB HLA-DOA HLA-DOB HLA-DPA1 HLA-DPB1 HLA-DQA1 HLA-DQB1 HLA-DRB1 HLA-DRB5 HLA-E HLA-F HOXC10 HOXC11 HOXC13 HOXC4 HOXC5 HOXC6 HOXC8 HSH2D HSPB7 ICAM1 ICAM2 ICOS IDO1 IFI35 IFI44L IFIH1 IFIT2 IFIT3 IGSF6 IKBKE IKZF1 IKZF3 IL10RA IL12RB1 IL15 IL16 IL18BP IL18R1 IL18RAP IL1R2 IL24 IL2RA IL2RB IL32 IL4I1 IL7R INPP5D IPCEF1 IRAG2 IRF1 IRF4 IRF5 ITGAL ITGAM ITGAX ITGB2 ITK ITM2A ITPRIPL1 JAK2 JAK3 JAML JCHAIN KCNA3 KCNAB2 KCNJ10 KCNK13 KIF19 KIF21B KLHL6 KLRC3 KLRG1 KLRK1 LAG3 LAIR1 LAMP3 LAPTM5 LAT LAT2 LCP1 LCP2 LGI2 LGMN LILRA2 LILRA6 LILRB1 LILRB4 LIMD2 LPXN LSP1 LST1 LTA LTB LY86 LY9 LYZ MAP3K14 MAP4K1 MARCO MATK MCOLN2 MEI1 MEOX1 MLKL MPEG1 MPP1 MRC1 MS4A1 MS4A4A MS4A6A MX1 MX2 MYO1F MYO1G MYO7A NCAPD2 NCEH1 NCF1 NCF2 NCKAP1L NEMP2 NFAM1 NFKBIE NLRC5 NR1H3 OAS1 OAS2 OAS3 OASL P2RX1 P2RY13 P2RY6 PARP12 PARP14 PARP9 PARVG PATL2 PCDHB15 PCED1B PDCD1LG2 PDE2A PDE6G PHF11 PIK3AP1 PIK3CD PIK3R5 PIM2 PLA2G2D PLA2G7 PLCB2 PLCG2 PLCL2 PLCXD2 PLEK PLEKHO2 PML POTEM POU2AF1 POU2F2 PPARG PPM1K PPP1R16B PPP1R18 PRAM1 PRDM1 PRKCB PSMB10 PSMB9 PSME1 PSME2 PSTPIP1 PTAFR PTK2B PTPN22 PTPN7 PTPRC PTPRCAP RAB33A RAC2 RASAL3 RASGRP2 RBP5 RELB RGS13 RHOH RIGI RNF213 RSPO3 RTN1 RTP4 RUNX3 S100B S1PR4 SAMD3 SAMD9 SAMD9L SAMHD1 SASH3 SCML4 SEL1L3 SELE SELP SELPLG SEMA4D SEPTIN1 SERPINB1 SERPINB9 SH2D1A SH3KBP1 SIGLEC1 SIGLEC10 SIGLEC14 SIGLEC5 SIGLEC7 SIRPA SIRPB1 SIRPG SIT1 SLA SLA2 SLAMF1 SLAMF6 SLAMF7 SLAMF8 SLC1A3 SLC2A5 SLC6A12 SLCO2B1 SLCO5A1 SMAP2 SNAI3 SNX10 SNX20 SOCS1 SOD2 SP140 SPI1 SPIB SPN SPOCK2 STAC3 STAP1 STAT1 STAT4 STK10 STX11 SUCNR1 SULT1C2 SUSD3 TAGAP TAP1 TAP2 TAPBP TBC1D10C TCN2 TDRD7 TESPA1 TGM2 THBS4 THEMIS2 TIFAB TIGIT TIMD4 TIPE2 TLR7 TLR8 TMEM150B TMEM156 TMEM163 TMEM176B TMEM273 TNF TNFAIP8 TNFRSF1B TNFRSF6B TNFRSF8 TOX TOX2 TRABD2A TRAT1 TRIM21 TRIM22 TRIM69 TRPV2 TSHR TSPAN2 TSPAN32 TXK UBA7 UBASH3A UBD UBE2L6 USP5 VAMP5 VAV1 VCAM1 VNN2 VSIG4 VSIR WARS1 WDFY4 WNT10A XAF1 XIRP1 XPNPEP2 ZAP70 ZBED2 ZBP1 ZC3H12D ZNF683
